Paper: PMC6513187
Source: Rummagene, which extracts columns of genes from supplementary tables. Genes are given as human symbols even where the study used another organism, and not in the table's order.

Column: bt-27-302.nxml--Genes
Caption: catabolic process, cell migration and positive regulation of protein kinase B signaling (Fig. 2B). **Table 1**  The genes of interest and top 10 DEGs common to two BRAF inhibitor-resistant melanoma cells based on log2 fold change valuesA375P/MdrUp-regulated Genes in in BRAF inhibitor-resistant cellsSERPINE1BASP1IGFN1C15orf48CCL3KRT75ACSL5NUPR1SERPINB2KRT34CASP1MAGEB2JUNMCAMMOAP1Down-regulated Genes in in BRAF inhibitor-resistant cellsCOL9A3TIMP3CD96SPRR2DNESS100A4HLA-DRAFSTSLITRK6DUSP9SPRY2
Genes (26): ACSL5 BASP1 CASP1 CCL3 CD96 COL9A3 COXFA4L3 DUSP9 FST HLA-DRA IGFN1 JUN KRT34 KRT75 MAGEB2 MCAM MOAP1 NES NUPR1 S100A4 SERPINB2 SERPINE1 SLITRK6 SPRR2D SPRY2 TIMP3
